Gene lists read by software from the paper's tables and supplementary files (Rummagene). Names were converted to human gene symbols, whatever the organism studied; row order is not kept.

Genes (10): ACADSB, C7, F12, FANCL, GPR68, GRK1, LGI4, MPO, PGAM2, RP1L1
Column: 41431_2021_Article_850.nxml--Gene
Caption: homozygous LoF variants have been deeply investigated and compared to the expected ones (Table **2**)  OMIM autosomal recessive diseases description and HKOs phenotypical featuresC7F12GPR68ACADSBFANCLGRK1LGI4MPOPGAM2RP1L1

Paper: PMC8384846
